Gene lists read by software from the paper's tables and supplementary files (Rummagene). Names were converted to human gene symbols, whatever the organism studied; row order is not kept.

Genes (58): ALS2 ANKRD13C ARAP2 ARHGEF37 ARHGEF7 ARMC8 ASB1 ATP8B1 BMAL2 BRWD1 C11orf58 CCND1 CCND2 CENPA CKAP2 CLTC CSNK1A1 DCAF10 DOK4 ECT2 EFCAB14 EIF5 EMP2 EPG5 ERO1A GRAMD1A HNRNPF IGFBP3 IVD KMT5B LONRF2 LSM14B MAP3K9 MEX3D MLLT6 MYO18A NDUFV1 NECTIN4 PDS5B PPM1B PRR15 RAP1A RASA2 RFWD3 RGMB RUNDC1 S100PBP SLC35G2 SOX11 STAT3 STRN4 SUSD1 SYTL4 TBC1D9 TP73 ZNF148 ZNF552 ZNHIT6
Column: 12985_2017_743_MOESM2_ESM.docx-0-DIANA-TarBase_v7_0_Vlachos_et_al_2014_Nucleic_Acids_Research
Caption: collected from cattle during three distinct phases of infection with FMDV serotype A isolate A**2**  Predicted mRNA targets for indicated miRNAs. (DOCX 21 kb)

Genes (57): ADARB1 ARID4A ARMC8 BLTP3A CCDC142 CUL3 CXorf66 DAG1 DLGAP4 ELF3 EPHA4 EPHA5 EPO ERO1A EZH1 FBXL5 FGD4 GAB1 GABARAPL2 GCLM GPR137C HOXC4 ILRUN KPNA3 MASTL NAA30 NUP153 PDCD1LG2 PDXP PHF6 PIK3R1 PKD2 PLA2G15 PTPN4 PTPRD RFLNA RMND5A RTN2 S1PR3 SALL1 SAR1A SLC12A5 SLC40A1 SLC49A3 ST3GAL2 STK17B STX6 SYNCRIP TLDC2 TTK UBE2Q2 USP3 ZBTB46 ZCCHC10 ZNF12 ZNF800 ZNFX1
Column: 12985_2017_743_MOESM2_ESM.docx-0-miRDB_org_Wang_et_al_2016_Bioinformatics
Caption: collected from cattle during three distinct phases of infection with FMDV serotype A isolate A**2**  Predicted mRNA targets for indicated miRNAs. (DOCX 21 kb)

Genes (57): ABCB1 ABHD18 ADCK1 ADCK2 AP1S2 ARMC8 AUTS2 BRMS1L C4orf51 CAMTA1 CARD19 CXorf66 DNAJB12 DORIP1 DRC1 DYNC1LI2 EED ENPP5 EPHA4 EPO ERO1A GHRL GNPDA2 KMT5B LDB2 LHX8 MYT1L NGDN NIPSNAP2 NRG1 PAFAH1B2 PBRM1 PLEKHA3 PTS RND3 RNF152 RPGR RPS6KA5 RUFY2 SCN1A SERF1A SERF1B SLC6A14 SLITRK3 SMIM43 SORBS2 SPANXN5 SS18 SUCLA2 TFAP2A TLE4 TMC2 TMEFF1 TPRG1 ZBTB18 ZFAND4 ZNFX1
Column: 12985_2017_743_MOESM2_ESM.docx-0-miRanda-microRNA_org_Betel_et_al_2008_Nucleic_Acids_Research
Caption: collected from cattle during three distinct phases of infection with FMDV serotype A isolate A**2**  Predicted mRNA targets for indicated miRNAs. (DOCX 21 kb)

Genes (54): AHCTF1 ANGEL2 ANKRD17 ANKRD26 ANO10 ASAH1 ATXN7L3B BOK BRMS1L CBLN2 CD93 CPPED1 CTNND1 CUL3 DENND10 DNAJC18 DSG1 FAM3C GBA2 GNS GRK5 H1-4 KLHL29 LHFPL4 MAPK3 MAPK8 MCC MOSPD1 MRPL53 PAXBP1 PDHA1 PFN2 PGM2 PHC2 PKD2 PLSCR4 PTPN1 RRAGD RUBCNL SEC63 SIL1 SLC35B2 SLC46A3 SSR1 TMEM50B TNFRSF21 TNFSF18 TSR1 TYK2 UBR5 USP46 VMA21 VSTM2L ZNF266
Column: 12985_2017_743_MOESM2_ESM.docx-0-miRmap_Vejar_and_Zdobnov_2012_Nucleic_Acids_Research
Caption: collected from cattle during three distinct phases of infection with FMDV serotype A isolate A**2**  Predicted mRNA targets for indicated miRNAs. (DOCX 21 kb)

Paper: PMC5384155
